Source: Rummagene, which extracts columns of genes from supplementary tables. Genes are given as human symbols even where the study used another organism, and not in the table's order.

Genes (326): AAMDC, AASS, ABL1, ACAN, ACBD5, ACKR5, ACSF3, ADAM22, ADGRL1, AGAP9, AGBL4, AHDC1, ALDH3B1, ALPP, ALS2, AMN, ANK1, ANK2, ANKRD10, AP2A2, AP2B1, AP3B1, ARHGEF28, ARID1A, ARL11, ARSK, ASAP1, ATP5F1A, ATP8A2, ATP9B, B4GALT4, BAD, BAG4, BBS9, BCL2L11, BCL9L, BDNF, BHLHE40, BMPR2, BRAF, BRD4, BRK1, BTBD9, CACTIN, CADM1, CAPZB, CCDC121, CCDC149, CCDC47, CDH26, CEACAM21, CEBPD, CEP70, CEP85, CHCHD4, CHN1, CHRNA3, CIART, CLIC5, CLN6, CNOT3, CNOT9, CNPY3, COA1, COL28A1, COL5A1, COMT, COPS4, CPED1, CSNK1G2, CSRNP2, CTNNA1, CTRC, CUEDC2, CYP11B2, DDAH1, DDX11, DIRAS1, DKKL1, DNAH3, DNAJC16, DRC3, DRG2, DSCC1, DYNC1LI2, EGR4, EIF3K, ELF3, ELOVL1, ERG28, EVI5L, F8, FAAP20, FAF1, FAHD1, FAM43B, FASTK, FBXO16, FBXO44, FDXACB1, FERD3L, FEZ2, FLNB, FOXI1, FOXK1, GABBR1, GALNT2, GBA3, GCC1, GCLM, GEMIN7, GLI3, GLRB, GNG7, GNL1, GNLY, GPR155, GRK6, GSDMB, GTF2IRD2, HDGFL3, HEATR9, HEG1, HEMK2, HFE, HIF3A, HLA-DQA1, HLA-DQB1, HLCS, HNRNPL, HOXB4, HPS1, HR, HSD17B14, IDI1, IFT52, INSRR, IPO13, IPO9, JMJD6, KCNQ5, KDM4B, KLF12, KLF2, KLHDC4, KLHDC7A, KLHL26, KRT1, LANCL2, LENG1, LMBR1, LMLN, LPP, LRCH4, MAD2L2, MAFF, MAP4, MAPKAPK3, MCPH1, MCTP1, MED11, MED7, MESD, MKNK1, MMP28, MRPS5, MSH6, MTBP, MTRF1, MUC1, MUC3A, MYBBP1A, MYCBP, NCAPD3, NCSTN, NFATC4, NLRP1, NOD1, NOL6, NOP53, NPFF, NTHL1, NTRK3, NUDT17, NUMA1, NUP58, OLFM1, OR1I1, PABIR1, PABIR3, PAPPA, PDCD2, PDZK1IP1, PEPD, PHF8, PHLDB2, PIKFYVE, PITPNB, PKP1, PLGRKT, PLK3, PLPP3, PMCH, PPT2, PRKD2, PRKDC, PSAT1, PSMF1, PSPC1, PXDN, PYGM, RAB6A, RALGAPA1, RANBP10, RASD1, RBM15B, RECK, RFXANK, RNF141, RNF212, RNF220, RPRD2, RPS19, RPS9, RRBP1, RTN4, RUSC2, SASS6, SCARB1, SCD5, SEC61B, SETD2, SFI1, SFRP1, SFSWAP, SGCB, SGCE, SH3BP2, SLC11A1, SLC16A1, SLC1A7, SLC22A11, SLC25A22, SLC2A8, SLC35B4, SLC60A1, SLC6A17, SLC7A2, SLC7A8, SLCO1A2, SLX4IP, SMAD2, SMDT1, SMPDL3A, SNX20, SOX1, SPATA1, SPECC1, SPRR2B, SSBP1, SSH1, SSTR3, STPG4, STUB1, SUB1, SURF2, TAFA2, TAGLN, TCEA1, TCF3, TFIP11, TFPT, THAP11, TIGD7, TIMM8B, TM4SF1, TM6SF2, TMEM151A, TMEM222, TMEM92, TNPO1, TPSB2, TRAPPC5, TRDMT1, TRIB3, TRIM4, TRMT2B, TRO, TRPM6, TSPAN18, TTC12, TTC28, TTC6, TTLL4, TXNDC17, TYSND1, UQCRC2, VIPR2, VPS25, WDR5, WDR83, WDR91, XPNPEP2, XTBD1, ZBED2, ZBTB16, ZBTB26, ZBTB38, ZC3H18, ZDHHC3, ZFP69B, ZIM2, ZMYM6, ZNF10, ZNF132, ZNF16, ZNF174, ZNF197, ZNF239, ZNF254, ZNF343, ZNF428, ZNF449, ZNF502, ZNF608, ZNF785
Column: 12640_2009_9137_MOESM1_ESM.xls-Sheet1-Gene_Symbol
Caption: Supplementary material 1 (XLS 272 kb)

Paper: PMC3006666
